Gene lists read by software from the paper's tables and supplementary files (Rummagene). Names were converted to human gene symbols, whatever the organism studied; row order is not kept.

Genes (20): AQP8, CA1, CA4, CARD14, CLCA4, CXCL8, DEFA5, DEFA6, FABP6, GUCA2A, INHBA, INSL5, KRT23, MMP3, MMP7, MS4A12, PYY, REG3A, SLC26A3, TCN1
Column: ol-19-03-1881.nxml--Gene_symbol
Caption: A, CXCL8, BUB1 mitotic checkpoint serine/threonine kinase and mitotic arrest deficient 2 like 1 (**Table III**)  Top 10 nodes with highest degrees of interaction in colorectal cancerIL6MYCCDK1CCNB1CCNA2TOP2AAURKACXCL8BUB1MAD2L1

Genes (10): AURKA, BUB1, CCNA2, CCNB1, CDK1, CXCL8, IL6, MAD2L1, MYC, TOP2A
Column: ol-19-03-1881.nxml--Gene

Paper: PMC7039150
